Gene lists read by software from the paper's tables and supplementary files (Rummagene). Names were converted to human gene symbols, whatever the organism studied; row order is not kept.

Genes (10): AKT1, E2F3, EGFR, ERBB2, IFNG, IL13, IL2, IL4, MYC, TGFB1
Column: 1471-2407-10-604-S9.TXT--Unnamed_0; 1471-2407-10-604-S8.TXT--Pathway; 1471-2407-10-604.nxml--Unnamed_0
Caption: with good prognosis in ER- breast cancer, IL13 correlated with poor outcome (Additional file **9**)  Additional file 9Clinical outcome in Set2. For ER+ and ER- breast cancers in Set2 and for each pathway, we give the hazard ratio, 95%CI and the log-rank test P-value from a stratified Cox-proportional hazards regression model with cohorts as strata and with distant metastasis free survival (DMFS) as clinical endpoint. Pathway activation levels were divided into high/low activity levels according to values larger/lower than the median. Number of samples is given by n  Click here for file

Genes (9): AKT1, E2F3, EGFR, ERBB2, IL13, IL2, IL4, MYC, TGFB1
Column: 1471-2407-10-604.nxml--ER-
Caption: and single pathway models. First, using univariate Cox-proportional hazards regression models we found that E**2**  Correlations of pathway modules with outcome in breast cancerMYCE2F3RASERBB2EGFRAKTIL12IL4IL2IL13IFNGTGFB

Paper: PMC2991308
